Paper: PMC8566602 (part 3 of 4)
Source: Rummagene, which extracts columns of genes from supplementary tables. Genes are given as human symbols even where the study used another organism, and not in the table's order.

Column: 41467_2021_26505_MOESM4_ESM.txt--STWWC4
Caption: with six distinct biological processes in PPBC compared with NPBC (Fig. 2a–f, Supplementary Data **1**)  Supplementary Data 1
Genes (308): ACAA2, ACKR3, ACSF3, ACTG1, ACTN1, ADAM10, ADAM9, ADSS2, AGRN, AHNAK, AHR, AKIRIN2, AKR1A1, ANAPC4, ANGEL2, ANKRD42, ANP32B, ANXA1, ANXA11, ANXA3, ANXA4, ANXA5, AP3B1, ARFRP1, ARL6IP1, ARMC10, ARPC2, ATF1, ATF2, ATP1B3, ATP6V1A, ATP6V1B2, ATXN10, ATXN2, B4GALT6, BACH1, BASP1, BLNK, BTF3, BUB3, CADM1, CAPG, CAPN2, CAPRIN1, CASP1, CBFB, CBX6, CCDC12, CCDC90B, CCL2, CCT3, CCT4, CCT8, CD151, CD47, CD9, CDC42, CDK4, CHMP4B, CLDN4, CLIC1, CMTM3, CNIH1, CNN3, COA3, COMT, CPD, CRIP2, CSNK1E, CSTB, CTNNA1, CTNNB1, CTPS1, CTSB, CYFIP1, CYRIB, DAZAP2, DDB1, DDX19A, DDX39B, DNAJA1, DNAJC10, DNAJC8, DNASE1L1, DOCK9, DRG1, DYNC1I2, EEIG1, EIF1B, EIF3E, EIF4EBP1, ELOC, ESD, ESYT1, ETFDH, ETHE1, EZH1, EZR, F3, FAM107B, FAM89B, FBXO38, FKBP1A, FLII, FLOT1, GAB1, GBP2, GINM1, GNG12, GNPDA1, GPD2, GPN1, GSR, GTF2A1, GTPBP4, GUSB, GYG1, H3-3A, H3-3B, H3-5, HADHB, HMBOX1, HMGB3, HMGN2, HNRNPH1, HNRNPK, HNRNPM, HP1BP3, HPRT1, HSD17B11, HSPD1, HYPK, IFIH1, IL10RB, ILF3, ILKAP, IQGAP1, IRF9, ISG15, ITGB1, JPT1, KIFAP3, KIT, KPNA3, KRT7, KRT8, LAMB3, LAMC2, LASP1, LATS2, LEPROT, LGALS9, LIMS1, LMO7, LPGAT1, LSM3, LSM8, LTA4H, LXN, M6PR, MAGOH, MAP4K4, MAPK14, MAPRE1, MATR3, MCRS1, MED10, MEF2A, MFAP5, MFSD1, MRPL27, MSN, MVP, MYD88, MYL12A, MYL12B, NAP1L1, NCKAP1, NEDD4, NFE2L2, NONO, NPM1, NRAS, NSMCE1, NTPCR, NUCKS1, NUDT9, NUTF2, OAT, OSTF1, OTUD5, P2RX4, PALD1, PARL, PARP2, PDCD5, PHLDA1, PLP2, PLS3, PLSCR2, PPA2, PPP1R14B, PPP2CB, PRKAR1A, PRPS1, PRUNE1, PSMA1, PSMA5, PSMD1, PSMD11, PSMD14, PSMD4, PSMD6, PSMD7, PTP4A1, RAB11B, RALB, RAN, RASA1, RBBP7, RBMS1, RBMXL1, RENBP, RIN2, RMND5A, RNASEK, RNF103, RNF19A, RNF4, RNF44, RPP30, RRAGC, RRAS, RSU1, RTN4, RYK, S100A10, S100A11, S100A13, SAMHD1, SAP30L, SBDS, SIRPA, SKAP2, SLC12A2, SLU7, SMAD1, SMIM7, SNAPIN, SNX10, SNX12, SNX4, SNX6, SPECC1, SPTLC2, SQSTM1, SRI, SRSF2, SSRP1, STX12, STX4, SUGT1, SYF2, TAGLN2, TAP1, TBL1XR1, TCF12, TCTA, TGIF1, THBS1, THUMPD3, TIPRL, TJP1, TM7SF3, TMEM106C, TMEM131, TMEM230, TMEM43, TMSB10, TMSB4X, TNPO1, TPM1, TPM4, TPRG1L, TRAPPC12, TRNT1, TTC3, TTC33, TUBB, TUBB2A, UBA7, UBE2B, UBE2N, UBE2R2, UGDH, UHMK1, VCL, VPS4B, VRK3, WDR45, WDR81, XPA, XPC, YWHAH, YWHAQ, ZMYND11, ZNRD2, ZWINT

Column: 41467_2021_26505_MOESM4_ESM.txt--STWWC6
Caption: with six distinct biological processes in PPBC compared with NPBC (Fig. 2a–f, Supplementary Data **1**)  Supplementary Data 1
Genes (129): ACOT9, ACTR2, ADAM10, AKTIP, AMOTL2, AMZ2, ASAP1, ATP1A1, ATP6V1A, BHLHE40, BTG2, CASP7, CCNG2, CDC26, CHCHD5, CHMP2B, CLDN3, CLN6, CLU, CMAS, COL4A5, CXCL1, CYB561, CYB5R4, CYP24A1, CYTH2, DDR1, DEFB1, DENND2B, DUSP16, EFNB2, EPCAM, F11R, F2RL1, FBXO3, FBXW4, FRG1, GCLM, GJB2, GKAP1, GNA14, GRAMD2B, GRPEL2, GTF2E2, HDAC3, HDAC6, HMGN1, IFNGR2, IFT46, IPO11, ITGA6, KLF6, KLHDC2, KNOP1, LIN9, LYRM2, MAP1LC3B, MAP3K1, MBP, METTL9, MOCOS, MPDU1, MRPL9, MXI1, MYLK, MYO5B, NABP1, NAE1, NECTIN2, NEU1, ORC5, ORM2, ORMDL1, PABPC4, PAIP2, PAK2, PCBD2, PDLIM1, PDZD11, PIP4K2C, POLR1C, POLR2E, PRKCZ, PSMD8, PTGR1, PTPN2, R3HCC1, RAB11A, RAB11FIP5, RBM17, RBM18, RCAN3, RCN2, RHOQ, RHOU, RNF11, RNF149, SACK1H, SAT1, SDCBP, SERPINB5, SPART, SPTLC1, SRXN1, STAM, STAM2, STMN1, TAF11, TBCA, TCEAL9, TEAD4, TLCD4, TOM1L1, TRIM25, TXNDC12, TXNDC9, TYRO3, UBALD2, UBXN8, UCP3, ULK1, USP14, USP18, USP3, VAMP8, WFDC12, WIPF1, WWTR1, ZFAND2A

Column: 41467_2021_26505_MOESM4_ESM.txt--STWWC7
Caption: with six distinct biological processes in PPBC compared with NPBC (Fig. 2a–f, Supplementary Data **1**)  Supplementary Data 1
Genes (270): ABCB9, ABHD8, ACAT2, ACLY, ACSL1, ADK, AK2, AKT1, ALDH18A1, ALDOC, ALG3, ANAPC13, ANP32A, AP1G1, APIP, ARL4A, ASNS, ATF6B, ATP13A2, ATP2B2, ATP5F1E, ATP5PO, BAIAP2L1, BCAT2, BCKDHA, BSCL2, BTG3, CAB39L, CAPN5, CASP3, CCK, CCND1, CD320, CD36, CD82, CDC25A, CDK18, CHORDC1, CMPK2, CMTM6, CMTM8, CNBP, COPRS, COPZ1, COX7A2, CPN1, CRABP2, CREB3L1, CRY1, CRYL1, CS, CTRL, CTSE, CUTA, CYB5B, CYP51A1, DAB2, DAD1, DBT, DHCR7, DHODH, DHRS1, DLAT, DMWD, DNMT1, DRD4, EDEM2, EDEM3, EEF2K, ELL2, ELOVL1, ELOVL5, ELOVL6, EMP3, ERGIC1, FADS1, FAH, FAM110A, FASN, FDPS, FDX1, FEN1, FGF11, FIGNL1, FKBP5, FOXH1, FOXK2, G0S2, GAA, GBF1, GCSH, GDPD5, GGT1, GIPC1, GJB1, GLDC, GM2A, GMPPB, GNB4, GNE, GNMT, GOLPH3, GPAA1, GPHN, GSTK1, HIGD1A, HIPK1, HK2, HMGN5, HSD17B7, IDI1, IFT20, IGF1, IGFBP3, IMPDH1, IRAK1, ISG20, IVD, KRT25, KRTCAP2, LAMTOR2, LDHB, LDLR, LIFR, LLGL1, LMAN1, LMO2, LPIN1, LPL, LSS, MAP7D1, ME1, MED22, MEN1, MFHAS1, MKI67, MKNK2, MLPH, MSMO1, MVD, MVK, MYOG, MYT1L, NAMPT, NDUFA1, NDUFAF4, NDUFB2, NDUFB8, NDUFV3, NFKBIA, NPNT, NR1I4, NSDHL, NT5DC3, ODC1, ORC5, ORMDL2, OSBPL1A, OXCT1, PCNT, PCYT2, PDCD4, PDHB, PFKL, PGAM1, PGP, PHB1, PIM1, PIP5K1B, PLA2G6, PMM2, POLB, POLD2, POLD3, PPP1R15B, PRADC1, PRLR, PRXL2A, PSAT1, PSME3, PTHLH, PTP4A3, PXMP2, R3HCC1, RAB18, RAD23A, RANBP10, RDH11, REEP6, RFK, RHO, RNF145, RNF5, RORA, RPL22L1, RPL7, RPP14, RPS13, RRAGA, RUNX2, SCARB1, SCD5, SEC14L1, SEC23B, SEMA7A, SFTPB, SFXN2, SGIP1, SH3BP5, SIGMAR1, SLC25A1, SLC25A10, SLC29A1, SLC2A1, SLC35B1, SLC35E1, SLC35H1, SLC38A10, SLC38A2, SLC4A7, SLC50A1, SLC5A6, SLC7A5, SLC7A7, SMIM1, SND1, SP1, SQLE, SREBF1, SRM, SRPRA, SSR1, SSR3, ST3GAL4, ST6GAL1, ST7, STAT5B, SUCLG2, SYNGR1, TBL3, TEN1, TENT5C, TFRC, THRSP, TIMM17B, TINAGL1, TM2D3, TM7SF2, TMC6, TMED3, TMEM160, TMEM165, TMEM97, TNK2, TOB1, TOR3A, TPD52, TRAM1, UBA5, UQCRQ, USP25, VARS1, VDR, WLS, XPOT, YIPF5, ZFP36, ZFPM1, ZFTRAF1, ZHX1

Column: 41467_2021_26505_MOESM4_ESM.txt--STWWC8
Caption: with six distinct biological processes in PPBC compared with NPBC (Fig. 2a–f, Supplementary Data **1**)  Supplementary Data 1
Genes (196): A4GALT, AASS, ABCE1, ABCG2, ABHD14A, ACSS1, ADAM28, AGR2, AK3, AKTIP, ALDH7A1, ARG2, ASGR1, ATF4, ATP6AP1, AZIN1, B4GALT1, BAG2, BCAN, BCKDK, BET1, BTN1A1, C9, CCT6A, CD27, CILP2, CLDN8, CLPTM1L, COL9A2, COMMD9, COPB2, COPRS, COPS7A, COX6B2, CSF1R, DAB2, DAP, DDX19B, DERL2, DNAAF10, DNAJB13, DPEP3, DVL2, EFHD1, EGF, EHHADH, EIF4G1, ELL2, ELOA, EPHB6, ETV4, FAHD1, FDPS, FKBP11, FMOD, FOLR1, FRRS1, GALNT1, GGCT, GPCPD1, GPS1, H1-8, HAT1, HDHD5, HES5, HOMER2, HSP90AB1, ICA1, IMMT, JTB, JUND, KCNJ9, KCNK1, KCNN4, KMT5A, KRT35, KRT81, KRT83, LLGL2, LMAN2, LY6E, MDFI, MED27, MEP1B, MIEN1, MIIP, MLST8, MLX, MOB1B, MPHOSPH10, MRM3, MRPL12, MRPL46, MRPS18A, MTF2, NANS, NBR1, NCAM1, NHERF1, NKIRAS1, NME6, NOTCH4, NUDC, ODF2, OVGP1, P2RX7, PAK4, PAPOLA, PAX4, PCDHA1, PCDHA10, PCDHA11, PCDHA12, PCDHA2, PCDHA4, PCDHA9, PCDHAC1, PCDHAC2, PDC, PDHA1, PDXK, PECAM1, PENK, PHTF2, PIGK, PIP, PLA2G4F, PLAC1, PLK3, PLP1, PPOX, PRDX4, PRG2, PTK2, PYCR2, QSOX1, RAB3IP, RANGAP1, RBFOX2, RELN, RETREG1, RFK, RPL34, RPS28, RTN3, RUNDC3A, SCD, SEC14L2, SEC61B, SELENBP1, SERP1, SERPINF2, SF1, SH3BGRL2, SH3BP2, SHF, SIDT2, SLC23A3, SLC25A17, SLC27A3, SLC30A4, SLC34A2, SLC35B2, SLC39A6, SLC41A1, SLC60A1, SMARCD2, SPEG, SRPRA, SSR2, ST6GAL1, STARD10, STXBP2, SYNE4, TAX1BP1, TBC1D24, TCEA2, TCN2, TCTA, TMEM214, TNP1, TPD52L1, TRIB3, TRIM27, TSPAN7, TUFM, UROD, USP2, VAV1, VCP, VPS37B, WDR20, ZBTB22, ZEB1, ZIC2, ZSCAN21

Column: 41467_2021_26505_MOESM4_ESM.txt--STWWC9
Caption: with six distinct biological processes in PPBC compared with NPBC (Fig. 2a–f, Supplementary Data **1**)  Supplementary Data 1
Genes (79): ABCD3, ACTB, AMOT, ARFGAP3, CD24, CD2AP, CD55, CDC34, CDC50B, CEL, CHKA, CIDEA, CLCN3, CNN1, CWC22, CYTIP, DRC1, EIF2B4, ELF5, FABP3, FAM20C, FDFT1, GLRX, GLTP, GNPNAT1, GOSR2, HBS1L, HDDC2, HSPA4L, IFI30, IFT25, IGFALS, IGFBP2, JMJD6, LALBA, MAD2L1BP, MAPK1, MOB2, MUC1, NECAP1, NREP, NUCB2, NUPR1, ORM1, ORM2, PDCD2L, PDK1, PDZK1IP1, PIGR, PLA2G12A, PRSS8, RAB4A, RARS1, RHPN2, RNF167, ROGDI, SHOC2, SLC20A1, SLC31A1, SLC39A8, SLC5A1, SMPDL3A, SOX10, SSX2IP, ST6GALNAC2, STX3, SURF4, TLN1, TOR1B, TTC7B, UCK2, UFM1, USP24, VDR, VOPP1, XDH, XRCC5, ZDHHC9, ZNRF2

Column: 41467_2021_26505_MOESM4_ESM.txt--STWWI1VL7
Caption: with six distinct biological processes in PPBC compared with NPBC (Fig. 2a–f, Supplementary Data **1**)  Supplementary Data 1
Genes (308): AASS, ABCG2, ABHD8, ACADL, ACAT2, ACLY, ACOT9, ACOX1, ACSL1, ACTN1, ACTN4, ADAM9, ADD1, AGRN, AHNAK, AK2, AKR1A1, AKT1, ALDH18A1, ALDOC, AMFR, AMOTL2, AMZ2, ANAPC11, ANAPC2, ANAPC4, ANGPTL4, ANKRD42, ANPEP, ANXA1, ANXA11, ANXA2, ANXA4, ANXA5, APLP2, ARG2, ARL6IP1, ARMC10, ARPC2, ARPC3, ASAP1, ATF1, ATOX1, ATP13A2, ATP1A1, ATP1B3, ATP2B2, ATP5IF1, ATP6V0E1, ATP6V1A, ATP6V1B2, ATXN10, ATXN2, BACH1, BASP1, BCAN, BHLHE40, BRI3, BROX, BSCL2, BTG3, BZW2, C1QTNF12, C3, CADM1, CAMLG, CAPG, CAPN2, CAPN5, CAPNS1, CASP7, CAST, CBFB, CBX6, CCDC12, CCDC90B, CCK, CCL2, CCND1, CCNI, CCT3, CCT4, CD14, CD151, CD320, CD47, CD63, CD9, CDC42, CDK4, CDKN2C, CHMP2B, CHMP4B, CIDEA, CLDN3, CLDN4, CLIC1, CLN3, CLU, CMAS, CMTM6, CMTM8, CNIH1, CNN3, CNPY2, COL5A2, COL6A3, COLGALT1, COMT, COPRS, COPZ1, CP, CPT1A, CPT2, CR1L, CRIPT, CS, CSRP1, CSTB, CTBP2, CTNNA1, CTNNB1, CTNND1, CTPS1, CTSA, CTSB, CTSE, CTSL, CTTN, CUTA, CYB561, CYB5B, CYBA, CYFIP1, CYP24A1, CYRIB, CYTH2, DAP, DAZAP2, DBT, DCTN2, DDAH2, DDB1, DDR1, DDX19A, DDX39B, DENND5A, DHRS1, DLAT, DMWD, DNAJC10, DNMT1, DOCK9, DYNC1I2, ECH1, ECI2, EDEM2, EEIG1, EGF, EIF1B, ELL2, ELOVL1, ELOVL5, EMP1, EPCAM, EPHX1, EPS15, ERH, ESYT1, EZR, F11R, F2R, F2RL1, FABP3, FADS1, FAH, FAM110A, FAM89B, FARSA, FASN, FBXO38, FBXO6, FBXW2, FBXW4, FDPS, FIBP, FKBP11, FKBP1A, FLII, FLOT1, FOLR1, FRK, FUBP1, FXYD3, GAB1, GADD45A, GALNT2, GBF1, GCH1, GCLM, GDPD5, GHITM, GINM1, GJB1, GLDC, GM2A, GNAI2, GNB4, GNE, GNG12, GNMT, GNPDA1, GPAA1, GPD2, GPHN, GPX4, GRAMD2B, GRN, GSR, GSTK1, GYG1, H2AZ2, H3-3A, H3-3B, H3-5, HADHB, HDAC3, HDAC6, HIPK1, HK2, HMBOX1, HMCES, HMGB3, HMGN1, HMGN2, HMGN5, HSD17B11, HSDL2, HSP90AB1, HTATIP2, HYPK, IDI1, IFIH1, IFNAR1, IFNGR2, IFT20, IGFBP5, IL10RB, ILF3, INHBB, IPO11, IQGAP1, IRAK1, ISG20, ITGA6, ITGA8, ITGB1, ITGB4, ITM2B, ITM2C, ITPR2, IVD, JPT1, KCNK1, KIFAP3, KIT, KLC1, KLF6, KLHDC2, KPNA3, KRT18, KRT7, KRT8, KRT81, KRT83, KRTCAP2, LAMC2, LAMP2, LAMTOR2, LAPTM4B, LAS1L, LASP1, LBP, LDHB, LEP, LEPROT, LGALS1, LGALS9, LIMA1, LITAF, LMAN1, LPL, LRG1, LRPPRC, LSM3, LSM8, LSR, LTA4H, LTF, LXN, MCRIP1, NR1I4, PIGQ, RETREG1, SACK1H, TENT5C, VPS26C, ZFTRAF1

Column: 41467_2021_26505_MOESM4_ESM.txt--STWWI2VL7
Caption: with six distinct biological processes in PPBC compared with NPBC (Fig. 2a–f, Supplementary Data **1**)  Supplementary Data 1
Genes (312): A4GALT, AASS, ABCA1, ABCE1, ABCG2, ABHD14A, ABHD8, ACADL, ACADM, ACOX1, ACSL1, ACSL4, ACSS1, ACTN1, ACTN4, ADAM28, ADAM9, ADCK1, ADIPOQ, ADPRM, ADRB3, AGPAT3, AGRN, AHNAK, AKR1A1, AKT1, ALDH18A1, ALDH1A1, ALDH7A1, ALDOC, AMZ2, ANAPC11, ANAPC2, ANAPC4, ANGPTL2, ANGPTL4, ANKRD42, ANPEP, ANTXR2, ANXA1, ANXA2, ANXA3, ANXA4, ANXA5, AOC3, APBB1IP, APCDD1, APIP, APLP2, APOBEC1, APP, ARG2, ARGLU1, ARHGAP1, ARL6IP1, ARMC10, ARPC2, ARPC3, ARSA, ASAP1, ASNS, ATP11A, ATP2B2, ATP5IF1, ATP6AP1, ATP6V1A, ATP6V1B2, ATP6V1F, ATXN10, AZIN1, B4GALNT1, B4GALT1, B4GALT6, BACH1, BAG2, BASP1, BCAN, BHLHE40, BNIP2, BRI3, BSCL2, BTBD1, BTG3, BZW2, C3, CACNB3, CADM1, CAPG, CAPN2, CAPN5, CAST, CAT, CBFB, CBX6, CCDC50, CCDC80, CCDC90B, CCK, CCL8, CCN2, CCND1, CCNG1, CCNI, CCNL2, CCR2, CCT3, CCT4, CD14, CD151, CD24, CD27, CD276, CD302, CD320, CD47, CD63, CD74, CD9, CDIP1, CDK4, CDO1, CEBPA, CEBPB, CELF2, CENPB, CFP, CHMP2B, CHTOP, CIC, CIDEA, CLDN3, CLDN5, CLDN8, CLIC1, CLK3, CLPTM1L, CLU, CMA1, CMBL, CMIP, CMTM6, CMTM8, CNN3, CNPY2, COL14A1, COL15A1, COL1A2, COL3A1, COL5A2, COL6A3, COL9A2, COLGALT1, COMMD9, COMT, COPRS, COPZ1, CORO1A, CP, CPT2, CRIP1, CRIP2, CRLF3, CS, CSF1R, CSNK1A1, CSRP1, CSTB, CTBP2, CTNNA1, CTNNB1, CTPS1, CTR9, CTSA, CTSB, CTSD, CTSE, CTSF, CTSL, CTSS, CTTN, CUTA, CX3CL1, CYB5B, CYBA, CYFIP1, CYP24A1, CYP51A1, CYTIP, DAB2, DAP, DBT, DCN, DCTN2, DDAH2, DDB1, DDX39B, DENND5A, DHRS1, DHRS3, DHX40, DMWD, DNMT1, DOCK9, DPAGT1, DPT, DSTN, DUSP16, DYNC1H1, DYNC1I2, ECH1, ECI2, EFNA1, EGF, EHMT2, ELL2, ELOVL5, EMP1, EMP3, EPCAM, EPHX1, EPS15, ESYT1, ETFB, ETFDH, ETS2, EZR, F11R, F3, FABP3, FADS1, FAH, FAM110A, FAM3C, FBN1, FBXO6, FBXW2, FBXW7, FDPS, FDX1, FKBP1A, FKBP9, FLII, FLOT1, FOLR1, FRRS1, FSTL1, FXYD3, G0S2, GAB1, GADD45A, GALNT2, GAS6, GATA3, GBP2, GCH1, GCSH, GDPD5, GINM1, GIPC1, GJB1, GLDC, GLG1, GLRX, GLTP, GLUD1, GM2A, GNAI2, GNB1, GNB4, GNE, GNG12, GNMT, GNPNAT1, GNS, GOLPH3, GPCPD1, GPD2, GPHN, GPN1, GPS1, GPX4, GRINA, GRN, GSTZ1, GTF2A1, GUCA1A, GYG1, H2AZ2, HADHB, HDAC5, HES5, HIPK1, HK2, HMBOX1, HMCES, HMGB1, HMGN1, HMGN5, HNRNPK, HOMER2, HP1BP3, HSDL2, HSPA4L, JPT1, MACROH2A1, MCRIP1, NR1I4, PIGQ, RETREG1, TENT5C, VPS26C, ZFTRAF1

Column: 41467_2021_26505_MOESM4_ESM.txt--STWWI3VL7
Caption: with six distinct biological processes in PPBC compared with NPBC (Fig. 2a–f, Supplementary Data **1**)  Supplementary Data 1
Genes (306): AASS, ABCA1, ABCD2, ABCE1, ABHD14A, ABHD8, ACADL, ACADM, ACOX1, ACSL4, ACSS1, ACTB, ACTN1, ACTN4, ADAM9, ADCK1, ADD1, ADK, AGRN, AHNAK, AKR1A1, AKT1, AKT2, ALDH18A1, ALDH7A1, AMOT, ANAPC11, ANAPC2, ANGPTL2, ANGPTL4, ANKRD42, ANPEP, ANTXR2, ANXA1, ANXA11, ANXA2, ANXA4, AOC3, AOX1, APBB1IP, APCDD1, APLP2, APOBEC1, APOE, APP, ARFRP1, ARGLU1, ARHGAP1, ARID2, ARL4A, ARL6IP1, ARMC10, ARPC2, ARPC3, ARSA, ART3, ASAP1, ATF3, ATG14, ATOX1, ATP11A, ATP1B3, ATP2B2, ATP5IF1, ATP6V1A, ATP6V1B2, ATP6V1F, ATXN10, AZIN1, B4GALNT1, B4GALT1, BACH1, BAG2, BASP1, BAX, BCL2L1, BGLAP, BHLHE40, BIRC5, BRD4, BRI3, BTG3, BZW2, C1QB, C1QC, C3, CADM1, CALM1, CALM2, CALM3, CAPG, CAPN1, CAPN2, CAPN5, CASP3, CAST, CBFB, CBX6, CCDC50, CCDC90B, CCN2, CCND1, CCNI, CCT8, CD14, CD151, CD24, CD27, CD320, CD34, CD47, CD63, CD68, CD74, CD9, CDH5, CDIP1, CDK4, CDKN1A, CDKN1C, CDO1, CEBPA, CEBPB, CELF2, CENPB, CFL1, CHMP2B, CHRNB1, CHTOP, CILP2, CLCN3, CLCN7, CLDN3, CLDN5, CLDN8, CLIC1, CLPTM1L, CMA1, CMIP, CMPK2, CMTM6, CNN1, CNN2, CNN3, CNPY2, COL14A1, COL15A1, COL3A1, COL5A2, COL6A3, COL9A2, COLGALT1, COMT, COPRS, COPZ1, CORO1A, CORO1C, COX7A2, CP, CPT1A, CRELD2, CS, CSF1R, CSRP1, CSTB, CTBP2, CTNNA1, CTNNB1, CTPS1, CTSA, CTSB, CTSD, CTSE, CTSL, CTSS, CTTN, CUTA, CX3CL1, CXCL14, CYB5B, CYBA, CYFIP1, CYTH3, DAB2, DAD1, DAG1, DAP, DBT, DCN, DCTN2, DDAH2, DDB1, DDX39B, DENND5A, DGUOK, DHRS1, DHRS3, DLAT, DNAJB11, DOCK9, DPT, DUSP16, DUSP6, DYNC1H1, ECH1, ECI2, EGF, EGFR, EGR1, EHMT2, EIF2B4, EIF4EBP1, ELF3, ELL2, ELOVL5, EMP1, EMP3, EPCAM, EPHX1, EPS15, ERMP1, ERRFI1, ESYT1, ETFB, ETS2, ETV4, EZR, F11R, FADS1, FAH, FAHD1, FAM110A, FAM3C, FAM76B, FBN1, FBXO38, FBXW2, FCGBP, FDPS, FDX1, FIGNL1, FKBP9, FLII, FLOT1, FOLR1, FRRS1, FSTL1, FXYD3, G0S2, G3BP2, GAB1, GADD45A, GALNT1, GALNT2, GAS1, GAS6, GATM, GBP2, GCDH, GCH1, GCSH, GDI1, GDPD5, GHR, GIPC1, GJA1, GJB1, GLDC, GLRX, GLTP, GM2A, GMFG, GNA12, GNAI2, GNB1, GNB4, GNE, GNG10, GNG12, GNMT, GNPNAT1, GNS, GOLPH3, GPAM, GPHN, GPN1, GPS1, GRINA, GRN, GSR, GTF2A1, GUCA1A, GYG1, H2AX, H2AZ2, H3-3A, H3-3B, H3-5, HDHD5, MACROH2A1, MCRIP1, PIGQ, RETREG1, TENT5C, VPS26C, ZFTRAF1

Column: 41467_2021_26505_MOESM4_ESM.txt--STWWI4VL7
Caption: with six distinct biological processes in PPBC compared with NPBC (Fig. 2a–f, Supplementary Data **1**)  Supplementary Data 1
Genes (313): A4GALT, AASS, ABCA1, ABCE1, ABCG1, ABCG2, ABHD14A, ABL1, ABLIM1, ACAA2, ACADL, ACADM, ACOX1, ACP5, ACSS1, ACTN1, ACTN4, ACTR3, ACYP2, ADAM10, ADAM28, ADCK1, ADCY7, ADD1, ADIPOQ, ADPRH, ADRB3, ADSS1, AGPAT3, AGR2, AGRN, AHNAK, AIF1, AKR1A1, AKT1, AKTIP, ALAD, ALDH18A1, ALDH1A1, ALDH7A1, ALDOA, ALDOC, AMOTL2, ANAPC11, ANAPC4, ANGPTL2, ANGPTL4, ANKRD42, ANPEP, ANTXR2, ANXA1, ANXA11, ANXA2, ANXA3, ANXA4, ANXA5, ANXA8, AOC3, APBB1IP, APCDD1, API5, APIP, APOBEC1, APOD, APOE, APP, ARFGAP3, ARFRP1, ARG2, ARGLU1, ARHGAP1, ARL6, ARL6IP1, ARMC10, ARPC2, ART3, ASAP1, ASNS, ATF2, ATF3, ATOX1, ATP11A, ATP1B3, ATP2B2, ATP5IF1, ATP6AP1, ATP6V1A, ATP6V1B2, ATP6V1F, ATP9A, ATXN10, ATXN2, AZIN1, B2M, B4GALT1, B4GALT6, BACH1, BAG2, BASP1, BCAN, BCKDK, BNIP2, BPGM, BRD4, BRI3, BTBD1, BTG3, BYSL, BZW2, C1QB, C1QC, C3, CADM1, CALM1, CALM2, CALM3, CAPG, CAPN2, CAPN5, CAPZA2, CAPZB, CASP1, CAST, CAV1, CBFB, CBX6, CCDC12, CCDC50, CCDC80, CCDC90B, CCK, CCL8, CCN2, CCNG1, CCNL2, CCR5, CCT6A, CCT8, CD14, CD151, CD24, CD27, CD302, CD320, CD34, CD47, CD48, CD53, CD55, CD63, CD68, CD74, CD9, CDC34, CDC42, CDH5, CDIP1, CDKN2C, CDO1, CEBPA, CEBPB, CEL, CELF2, CFD, CFH, CFL1, CFP, CHD4, CHKA, CHMP2B, CHTOP, CIB2, CIDEA, CIDEC, CILP2, CLCN3, CLDN3, CLDN5, CLDN8, CLEC3B, CLIC1, CLPTM1L, CMA1, CMBL, CMIP, CMPK2, CMTM3, CMTM6, CMTM8, CNBP, CNIH1, CNN2, CNN3, COL14A1, COL15A1, COL1A2, COL3A1, COL4A1, COL4A2, COL5A1, COL5A2, COL6A1, COL6A3, COL9A2, COMMD9, COMT, COPB2, COPRS, COPS7A, CORO1C, COX7A2, CP, CPA3, CPE, CPT1A, CPT2, CRAT, CREG1, CRIP1, CRLF3, CS, CSAD, CSF1R, CSRP1, CSTB, CTBP2, CTNNA1, CTNNB1, CTPS1, CTSA, CTSB, CTSD, CTSE, CTSF, CTSS, CTSZ, CTTN, CUTA, CX3CL1, CXCL12, CXCL14, CYBA, CYFIP1, CYP1B1, CYP24A1, CYP4B1, CYP51A1, CYTH3, CYTIP, DAB2, DAD1, DAG1, DAP, DCN, DDAH2, DDB1, DDR1, DDX39B, DEGS1, DENND5A, DERL2, DGUOK, DHRS3, DHX40, DHX9, DLAT, DLST, DMWD, DNAJB11, DNAJB13, DNAJC10, DNMT1, DOCK9, DOHH, DPT, DSP, DSTN, DUSP6, DVL2, DYNC1H1, DYNC1I2, DYNLT3, ECH1, ECI2, EDEM2, EDEM3, EGF, EGR1, EGR2, EIF2B4, EIF4EBP1, EIF4G1, ELF5, ELL2, ELOVL1, ELOVL5, EMP1, EMP3, ENPEP, ENPP2, EPB41, EPHX1, EPHX2, EPS15, ERMP1, ESYT1, ETFB, ETFDH, HDHD5, NR1I4, NR2F1, NR2F6, VPS26C

Column: 41467_2021_26505_MOESM4_ESM.txt--STWWINV13CONS
Caption: with six distinct biological processes in PPBC compared with NPBC (Fig. 2a–f, Supplementary Data **1**)  Supplementary Data 1
Genes (325): AASS, ABHD8, ACADL, ACOX1, ACTN1, ACTN4, ADAM9, AGRN, AHNAK, AKR1A1, AKT1, ALDH18A1, ANAPC11, ANAPC2, ANGPTL4, ANKRD42, ANPEP, ANXA1, ANXA2, ANXA4, APLP2, ARL6IP1, ARMC10, ARPC2, ARPC3, ASAP1, ATP2B2, ATP5IF1, ATP6V1A, ATP6V1B2, ATXN10, BACH1, BASP1, BHLHE40, BRI3, BTG3, BZW2, C3, CADM1, CAPG, CAPN2, CAPN5, CAST, CBFB, CBX6, CCDC90B, CCND1, CCNI, CD14, CD151, CD320, CD47, CD63, CD9, CDK4, CHMP2B, CLDN3, CLIC1, CMTM6, CNN3, CNPY2, COL5A2, COL6A3, COLGALT1, COMT, COPRS, COPZ1, CP, CS, CSRP1, CSTB, CTBP2, CTNNA1, CTNNB1, CTPS1, CTSA, CTSB, CTSE, CTSL, CTTN, CUTA, CYB5B, CYBA, CYFIP1, DAP, DBT, DCTN2, DDAH2, DDB1, DDX39B, DENND5A, DHRS1, DOCK9, ECH1, ECI2, EGF, ELL2, ELOVL5, EMP1, EPCAM, EPHX1, EPS15, ESYT1, EZR, F11R, FADS1, FAH, FAM110A, FBXW2, FDPS, FLII, FLOT1, FOLR1, FXYD3, GAB1, GADD45A, GALNT2, GCH1, GDPD5, GJB1, GLDC, GM2A, GNAI2, GNB4, GNE, GNG12, GNMT, GPHN, GRN, GYG1, H2AZ2, HADHB, HMBOX1, HMCES, HMGN5, HSDL2, HTATIP2, IDI1, IFNAR1, IFNGR2, IGFBP5, IL10RB, ILF3, INHBB, IQGAP1, ISG20, ITGB1, ITGB4, ITM2B, ITM2C, ITPR2, JPT1, KCNK1, KIT, KLC1, KPNA3, KRT18, KRT8, KRT81, KRT83, LAMP2, LAPTM4B, LASP1, LBP, LEP, LEPROT, LGALS1, LIMA1, LITAF, LMAN1, LRG1, LSM8, LSR, LTF, LYRM2, MAP4K4, MAPRE1, MARCKSL1, MBNL1, MCRIP1, MDFI, MED12, MED28, MFHAS1, MKI67, MKRN1, MOB1A, MSN, MYH9, MYL12A, MYL12B, MYT1L, NAP1L1, NEDD4, NFE2L3, NFKB1, NHERF1, NKIRAS1, NMT1, NONO, NRAS, NSDHL, NUCLEOLIN, ODC1, ORC5, OSBPL1A, OXCT1, PAXBP1, PCBP2, PCOLCE, PCYT2, PDCD4, PDHB, PDK4, PDLIM1, PGRMC1, PIGQ, PIGX, PIK3R1, PLP2, PLS3, PON2, PPP2R1A, PRKACB, PRNP, PSMA1, PSMA7, PTHLH, PTMA, R3HCC1, RAB12, RAB18, RAB31, RB1, RBPMS, RCAN1, RDH11, REEP6, RETREG1, RHOB, RIN2, RNASE1, RNASEK, RNF103, RNH1, RORA, RPL22L1, RPL7, RRAGC, RTN4, RYK, S100A11, S100A13, SCARB2, SCD5, SEC11A, SEMA6C, SERP1, SERPINB5, SFTPB, SHISA5, SIRPA, SKAP2, SKI, SLC12A2, SLC25A4, SLC3A2, SLC4A7, SLC50A1, SLC5A6, SLC66A3, SLC7A7, SLPI, SLTM, SMAD1, SNAPIN, SNX6, SOX4, SPG21, SPINT1, SPTLC2, SQLE, SQSTM1, ST6GAL1, ST7, STARD3, STAT3, STMN1, STX4, TAGLN2, TAX1BP3, TBC1D24, TENT5C, TFRC, TGFB3, TM2D3, TM7SF2, TMEM119, TMEM165, TMSB10, TMSB4X, TPD52, TPM4, TRIM11, TSC22D1, TSPAN33, TSPAN7, TTC3, TUBB, TWSG1, TXNIP, TYRO3, UBA5, UBA7, UBR4, USP25, USP48, VCL, VPS26C, WFDC12, WNT5B, YWHAH, YWHAQ, ZFTRAF1, ZWINT

Column: 41467_2021_26505_MOESM4_ESM.txt--STWWINV14
Caption: with six distinct biological processes in PPBC compared with NPBC (Fig. 2a–f, Supplementary Data **1**)  Supplementary Data 1
Genes (277): AASS, ACADL, ACOX1, ACTN1, ACTN4, AGRN, AHNAK, AKR1A1, AKT1, ALDH18A1, ANAPC11, ANGPTL4, ANKRD42, ANPEP, ANXA1, ANXA2, ANXA4, ARL6IP1, ARMC10, ARPC2, ASAP1, ATP2B2, ATP5IF1, ATP6V1A, ATP6V1B2, ATXN10, BACH1, BASP1, BRI3, BTG3, BZW2, C3, CADM1, CAPG, CAPN2, CAPN5, CAST, CBFB, CBX6, CCDC90B, CD14, CD151, CD320, CD47, CD63, CD9, CHMP2B, CLDN3, CLIC1, CMTM6, CNN3, COL5A2, COL6A3, COLGALT1, COMT, COPRS, CP, CS, CSRP1, CSTB, CTBP2, CTNNA1, CTNNB1, CTPS1, CTSA, CTSB, CTSE, CTTN, CUTA, CYBA, CYFIP1, DAP, DDAH2, DDB1, DDX39B, DENND5A, DOCK9, ECH1, ECI2, EGF, ELL2, ELOVL5, EMP1, EPHX1, EPS15, ESYT1, FADS1, FAH, FAM110A, FBXW2, FLII, FLOT1, FOLR1, FXYD3, GAB1, GADD45A, GALNT2, GDPD5, GJB1, GLDC, GM2A, GNAI2, GNB4, GNE, GNG12, GNMT, GPHN, GRN, GYG1, H2AZ2, HADHB, HMBOX1, HMCES, HMGN5, HSDL2, HTATIP2, IDI1, IFNAR1, IGFBP5, IL10RB, ILF3, INHBB, IQGAP1, ISG20, ITGB1, ITGB4, ITM2B, ITM2C, ITPR2, JPT1, KCNK1, KIT, KLC1, KPNA3, KRT18, KRT8, KRT81, KRT83, LAPTM4B, LASP1, LEP, LEPROT, LGALS1, LIMA1, LITAF, LMAN1, LRG1, LSM8, LSR, LTF, LYRM2, MAP4K4, MAPRE1, MARCKSL1, MBNL1, MCRIP1, MDFI, MED28, MFHAS1, MKI67, MKRN1, MOB1A, MSN, MYH9, MYL12A, MYL12B, MYT1L, NAP1L1, NEDD4, NFKB1, NHERF1, NKIRAS1, NONO, NRAS, NUCLEOLIN, ODC1, ORC5, OSBPL1A, OXCT1, PAXBP1, PCOLCE, PDCD4, PDHB, PDK4, PDLIM1, PGRMC1, PIGQ, PIK3R1, PLP2, PLS3, PON2, PRKACB, PRNP, PSMA1, PTHLH, PTMA, R3HCC1, RAB12, RAB18, RB1, RBPMS, RCAN1, RDH11, REEP6, RETREG1, RHOB, RIN2, RNASEK, RNF103, RNH1, RORA, RPL22L1, RPL7, RRAGC, RTN4, RYK, S100A11, S100A13, SCARB2, SEMA6C, SERP1, SERPINB5, SFTPB, SHISA5, SIRPA, SKAP2, SKI, SLC12A2, SLC25A4, SLC3A2, SLC4A7, SLC50A1, SLC5A6, SLC66A3, SLPI, SLTM, SMAD1, SNAPIN, SNX6, SPG21, SPTLC2, SQLE, ST6GAL1, ST7, STARD3, STAT3, STMN1, STX4, TAGLN2, TAX1BP3, TBC1D24, TENT5C, TFRC, TGFB3, TM2D3, TM7SF2, TMEM119, TMEM165, TMSB10, TMSB4X, TPD52, TPM4, TSC22D1, TSPAN7, TTC3, TUBB, TWSG1, TXNIP, UBA5, UBA7, UBR4, VCL, VPS26C, WNT5B, YWHAH, YWHAQ, ZWINT

Column: 41467_2021_26505_MOESM4_ESM.txt--PPBCVSNPBCDOWN
Caption: with six distinct biological processes in PPBC compared with NPBC (Fig. 2a–f, Supplementary Data **1**)  Supplementary Data 1
Genes (117): ACP5, ADAMTSL1, AJM1, AK5, AK9, ANKRD49, ARV1, ATRNL1, BCO2, BMP4, BRD10, CA11, CACNA1F, CACNA2D3, CAMKK1, CCDC126, CCDC159, CDHR3, CDON, CENATAC, CEP164, CFAP300, CHIT1, CISH, CLHC1, CREBZF, CSF3R, CYBRD1, CYP46A1, DCSTAMP, DICER1, DISP1, EDEM3, EFNA1, ENTPD8, ERICH6, EVL, F8, FGF10, FGF2, FST, FYRD1, GABBR1, GBA2, GCNT4, GOLGA8N, GPR75, GPRIN3, GRK4, GSC, HBA1, HBA2, HSD17B14, IFITM10, INPP5J, IQSEC2, IRX2, KANK1, KBTBD3, KCNQ5, KIF13B, LGALS8, LIAT1, ME3, MEGF10, MMP9, MSANTD2, MYH10, MYSM1, NLRX1, NOSTRIN, ODAD3, PCDH9, PCDHGA6, PCDHGA7, PI15, PKHD1, PLPP6, PLPPR2, PLXNA2, PPP1R12B, PRKCE, QDPR, RAPGEF3, RBM6, RETREG1, RGP1, SC5D, SCML1, SHROOM1, SLC28A3, SLC9B2, SNPH, SNX19, SORBS3, STEAP4, STRADB, TBCEL, THPO, TMPRSS6, TNFRSF10C, TNS2, TPH1, TRMT9B, UNC13B, XKR6, ZBED6, ZFP2, ZMAT1, ZNF385D, ZNF471, ZNF485, ZNF491, ZNF563, ZNF564, ZNF582, ZNF596

Column: 41467_2021_26505_MOESM4_ESM.txt--PPBCVSNPBCUP
Caption: with six distinct biological processes in PPBC compared with NPBC (Fig. 2a–f, Supplementary Data **1**)  Supplementary Data 1
Genes (182): ACAP1, ADGRG1, ANXA8, APOBEC3B, ARL6IP1, ATP1A3, ATP6V0A4, ATP8A2, AZIN1, BANF1, BANK1, BCL11B, BLK, BLM, BLVRB, CACNG4, CAPN12, CBX1, CCL19, CCL5, CCNB2, CCNE2, CCR7, CD2, CD247, CD27, CD38, CD3D, CD3E, CD3G, CD6, CD79A, CD8A, CD96, CDC6, CENPU, CIT, CKS2, CLSTN2, COX6A1, CST2, CTSW, CTTN, CXCL13, CXCL9, DDX39A, DHRS2, DMAC2, DNAH17, DSC2, DSCC1, E2F7, ELAVL1, EME1, EVPL, FAM81A, FANCA, FBN2, FCHO1, FCRL3, FCRL5, FERMT1, FGFR4, GABRP, GBP4, GET3, GGH, GINS1, GINS4, GLDC, GPR171, GPRIN1, GZMK, H2AC11, HMGB2, HMGN2, HR, IL27RA, IL2RB, IL2RG, IL7R, INAVA, INSYN2A, ITK, KLRC2, KNTC1, KPNA2, KRT17, KRT6A, KRT80, KRT81, LAX1, LIG1, LOC102724971, LRFN4, LRP8, LRRC59, LY9, MAD2L1, MAP4K1, MCM2, MCM5, MEI1, MRPL11, MRPL21, MS4A1, MTFR1, MUC16, MYBL1, MYOM3, MZB1, NCAPH2, NLRC3, NME1, NTN1, NUGGC, ORC1, P2RY8, PARPBP, PBX4, PCNA, PHB1, PHGDH, PIR, PLEKHH1, PLK4, PMFBP1, PNPLA3, POF1B, POMK, POU2AF1, PPFIA3, PRC1, PRR11, PSMA7, PSMD7, PTDSS1, PUF60, PYHIN1, RAB12, RAD21, RAD51AP1, RAPGEFL1, RASGRF1, RCE1, RECQL4, RGS7, RHOF, RPN1, RPS21, RUVBL2, SCD, SCML4, SFN, SIRPG, SLA2, SLAMF1, SLAMF6, SLAMF7, SLFN12L, SMC4, SNX4, SPOCK2, TBX1, TENM2, TMED2, TMEM156, TMEM40, TMPO, TOP6BL, TRAT1, TRPV3, TSPYL5, TUBA1B, TXK, UGT8, UQCRB, VAV2, YWHAZ, ZAP70, ZNF486, ZNF831

Column: 41467_2021_26505_MOESM4_ESM.txt--PAM50
Caption: with six distinct biological processes in PPBC compared with NPBC (Fig. 2a–f, Supplementary Data **1**)  Supplementary Data 1
Genes (50): ACTR3B, ANLN, BAG1, BCL2, BIRC5, BLVRA, CCNB1, CCNE1, CDC20, CDC6, CDH3, CENPF, CEP55, CXXC5, EGFR, ERBB2, ESR1, EXO1, FGFR4, FOXA1, FOXC1, GPR160, GRB7, KIF2C, KRT14, KRT17, KRT5, MAPT, MDM2, MELK, MIA, MKI67, MLPH, MMP11, MYBL2, MYC, NAT1, NDC80, NUF2, ORC6, PGR, PHGDH, PTTG1, RRM2, SFRP1, SLC39A6, TMEM45B, TYMS, UBE2C, UBE2T

Column: 41467_2021_26505_MOESM4_ESM.txt--MAMMAPRINT
Caption: with six distinct biological processes in PPBC compared with NPBC (Fig. 2a–f, Supplementary Data **1**)  Supplementary Data 1
Genes (61): ADGRG6, ALDH4A1, AP2B1, BBC3, CCN4, CCNE2, CDC42BPA, CDCA7, CENPA, CMC2, COL4A2, DCK, DHX58, DIAPH3, DTL, EBF4, ECI2, ECT2, EGLN1, ESM1, EXT1, FGF18, FLT1, GMPS, GNAZ, GPR180, GSTM3, IGFBP5, KDM7A, LIN9, LPCAT1, MCM6, MELK, MMP9, MSANTD3, MTDH, NDC80, NMU, NUSAP1, ORC6, OXCT1, PALM2AKAP2, PITRM1, PLAAT1, PRC1, QSOX2, RAB6B, RASSF7, RECQL5, RFC4, RTN4RL1, RUNDC1, SCUBE2, SERF1A, SLC2A3, STK32B, TGFB3, TMEM74B, TSPYL5, UCHL5, ZNF385B

Column: 41467_2021_26505_MOESM4_ESM.txt--BLUEPRINT
Caption: with six distinct biological processes in PPBC compared with NPBC (Fig. 2a–f, Supplementary Data **1**)  Supplementary Data 1
Genes (80): ABAT, ABCC11, ACADSB, ACBD4, ADM, AFF3, AGR2, AR, ATOSA, BCL2, BECN1, BTD, BTRC, CA12, CAPN13, CCDC74B, CDC25B, CDCA7, CELSR1, CELSR2, CHAD, CIPC, COQ7, DBNDD2, DHRS2, DNALI1, ELOVL5, ERBB2, ESR1, FOXA1, FOXC1, GATA3, GRB7, GREB1, HDAC11, HK3, HMGCL, IL6ST, IRS1, KIF20A, LILRB3, LRIG1, MAGED2, MLPH, MSN, MYB, MYO5C, NAT1, NPY1R, NUDT6, OCIAD1, PARD6B, PGAP3, PGR, PLPP6, PREX1, PRR15, REEP6, RERG, RTN4RL1, RUNDC1, S100A8, SCUBE2, SLC16A6, SOX11, SPEF1, SUSD3, SYBU, SYCP3, TAPT1, TBC1D9, TCTN1, THSD4, TMC4, TMEM101, TMSB10, TPRG1, UBXN10, VAV3, XBP1

Column: 41467_2021_26505_MOESM4_ESM.txt--ONCOTYPE_Dx
Caption: with six distinct biological processes in PPBC compared with NPBC (Fig. 2a–f, Supplementary Data **1**)  Supplementary Data 1
Genes (18): ACTB, AURKA, BAG1, BCL2, BIRC5, CCNB1, CD68, CTSV, ERBB2, GAPDH, GRB7, GSTM1, MKI67, MMP11, MYBL2, PGR, SCUBE2, TFRC

Column: 41467_2021_26505_MOESM4_ESM.txt--BREAST_CANCER_Index
Caption: with six distinct biological processes in PPBC compared with NPBC (Fig. 2a–f, Supplementary Data **1**)  Supplementary Data 1
Genes (7): BUB1B, CENPA, HOXB13, IL17RB, NEK2, RACGAP1, RRM2

Column: 41467_2021_26505_MOESM4_ESM.txt--ENDOPREDICT
Caption: with six distinct biological processes in PPBC compared with NPBC (Fig. 2a–f, Supplementary Data **1**)  Supplementary Data 1
Genes (11): AZGP1, BIRC5, CALM2, DHCR7, IL6ST, MGP, OAZ1, RBBP8, RPL37A, STC2, UBE2C
